Gene lists read by software from the paper's tables and supplementary files (Rummagene). Names were converted to human gene symbols, whatever the organism studied; row order is not kept.

Genes (10): BOK, FOXF1, ICA1, ICMT, JAZF1, MORC2, RAD51, SDR39U1, SLITRK5, TRAM2
Column: lqaa019_supplemental_file.docx-2-gene
Caption: identified 446 and 977 lncRNA-gene pairs as regulatory associations for mouse and human, respectively (**Supplementary Figure S1A**)  Click here for additional data file

Paper: PMC7671357
